Paper: PMC11256483
Source: Rummagene, which extracts columns of genes from supplementary tables. Genes are given as human symbols even where the study used another organism, and not in the table's order.

Column: 12870_2024_5402_MOESM10_ESM.xlsx-Supplementary_Table_S16_DEGs_en-Unnamed_7
Genes (6): ZNF410 GOT1 TAT PCK1 SLC1A2 GAD1
